Paper: PMC7116609
Source: Rummagene, which extracts columns of genes from supplementary tables. Genes are given as human symbols even where the study used another organism, and not in the table's order.

Column: v1.xml-Table_2-Unnamed_0
Genes (11): ADIPOQ, BBOX1, LIPE, PCK1, PDK4, PPARG, PRRX1, SLC2A4, THRSP, TIMP3, TNFRSF11B
